Paper: PMC10626638
Gene lists read by software from the paper's tables and supplementary files (Rummagene). Names were converted to human gene symbols, whatever the organism studied; row order is not kept.

Column: 12920_2023_1713_MOESM1_ESM.docx-0-Unnamed_0; 12920_2023_Article_1713.nxml--Outcomes
Caption: After the same quality control steps, **1**  Additional file 1: Supplementary table 1. Summary of the 61 SNPs associated with IL-17
Genes (5): IL17A, IL17RA, IL17D, IL17C, IL17RD

Column: 12920_2023_Article_1713.nxml--Exposure
Caption: and IL17RD, the association between IL17RA and risk of RA was significant (nSNP = 5**2**)  The associations of IL-17 cytokines with RA in multivariable MR with inverse-variance weighted methodIL17AIL17CIL17DIL17RAIL17RCIL17RD
Genes (6): IL17RC, IL17RA, IL17A, IL17C, IL17D, IL17RD
